Paper: PMC7996821
Source: Rummagene, which extracts columns of genes from supplementary tables. Genes are given as human symbols even where the study used another organism, and not in the table's order.

Column: antioxidants-10-00350.nxml--Gene
Caption: experience = 7 years were also obtained and are presented in the graphs and **Table 1**  PCR primer sequences for mRNA analysis of antioxidant genesSOD1SOD2CATGPx-1GSRGAPDH
Genes (5): CAT GAPDH GSR SOD1 SOD2
